Gene lists read by software from the paper's tables and supplementary files (Rummagene). Names were converted to human gene symbols, whatever the organism studied; row order is not kept.

Genes (5): INSM1, JPH1, JPH2, JPH3, STAG1
Column: main.pdf-6-Unnamed_1

Paper: PMC9722629
